Paper: PMC6478742
Source: Rummagene, which extracts columns of genes from supplementary tables. Genes are given as human symbols even where the study used another organism, and not in the table's order.

Column: 41598_2019_Article_42840.nxml--GENE-SYMBOL
Caption: promoter regions (DMRs) among the DMPs, and found 592 DMRs (p < 0.05). Table **1**  RefGenes of differentially methylated regions (DMRs) with greatest difference in the averaged β-valuesLCLAT1CCL3L3LOC101929384KIRREL3-AS2CTPS1OR2L13IL20PPP1R2ST3GAL6ZSCAN31LINC00377PTPRQLOC339166CCDC68MARVELD2BMP4FBXO44BRCA2CHST10ANXA11CD40ARHGAP39LGSNCECR1SLC6A13YBX2RPP14UBE4A
Genes (24): CD40, MARVELD2, CCL3L3, ZSCAN31, SLC6A13, LGSN, LCLAT1, BMP4, OR2L13, PTPRQ, BRCA2, RPP14, ST3GAL6, FBXO44, UBE4A, PPP1R2, ARHGAP39, ANXA11, YBX2, IL20, CTPS1, ADA2, CHST10, CCDC68
